Gene lists read by software from the paper's tables and supplementary files (Rummagene). Names were converted to human gene symbols, whatever the organism studied; row order is not kept.

Genes (8): C12orf57, C2, C3, C4A, C5, C6, C7, C9
Column: ijerph-17-06328.nxml--Commitment
Caption: risks, such as development items C9 [50], C10 [51], C11 and C12 [52] (see **Table 2**)  Indicators of food safety gap between consumers and governmentC1C2C3C4C5C6C7C8C9C10C11C12

Paper: PMC7503573
